Gene lists read by software from the paper's tables and supplementary files (Rummagene). Names were converted to human gene symbols, whatever the organism studied; row order is not kept.

Genes (7): CD46, CD55, CD59, LCK, NANOG, POU5F1, SOX2
Column: JEM_20170438.nxml--Name
Caption: gene were normalized to expression levels of β-actin. The primers used are listed in **Table 1**  Primers used for quantitative real-time PCRβ-actinCD55CD59CD46NANOGSOX2OCT4LCK

Paper: PMC5584126
